Paper: PMC4741850
Gene lists read by software from the paper's tables and supplementary files (Rummagene). Names were converted to human gene symbols, whatever the organism studied; row order is not kept.

Column: oncotarget-06-39614.nxml--Gene; oncotarget-06-39614-s005.xls-Nicolas_et_al_Supp_Table_4-Gene
Caption: Table **3**  Selected variants with scores of amino acid damage from 5 predictors and variant frequency in ExAC, by patientAPTXBRCA1NEIL3EFCAB6CYP1B1PAPSS2TSC1BGLAPFANCLMSH3ATP6V0A2RAD54L2NRIP1MBD5CTBP1SCN11AALG6HSD3B1FBXW7PALB2FANCABLMCRISP3TGIF1KDRELAC2MYH14ALG13UBE2D3TLN1PIAS3AKR1C1DDB2ACACAHDAC9MGAT2TP53BP1IDENCOR2GSTA1UBE2V2ASXL1SP1B3GAT3DOLKFLT3SULT1E1NOTCH2RAD51DRNASEL
Genes (50): ALG13 PIAS3 TGIF1 BLM FBXW7 UBE2D3 B3GAT3 AKR1C1 MGAT2 DDB2 CYP1B1 ACACA TP53BP1 FANCA NCOR2 FLT3 PAPSS2 MYH14 SCN11A ALG6 NEIL3 KDR TSC1 RNASEL EFCAB6 RAD54L2 SP1 GSTA1 APTX DOLK ELAC2 NOTCH2 HDAC9 MBD5 MSH3 BGLAP ATP6V0A2 NRIP1 IDE PALB2 SULT1E1 ASXL1 UBE2V2 RAD51D HSD3B1 TLN1 BRCA1 CTBP1 FANCL CRISP3

Column: oncotarget-06-39614-s002.xls-Nicolas_et_al_Supp_Table_1-Gene
Caption: assessing case-only patients, we developed a comprehensive, hypothesis-based candidate gene list for particular scrutiny (**Supp. Table S1**)
Genes (792): HIF1A RAD54L CEBPG B3GAT3 ERCC2 ALG9 CALR ALG6 CTDSP2 UNG SMAD3 RUNX2 UBE2L3 SEC23B JUN CYP19A1 MSH4 MET ALKBH2 SLC35D1 SEC23A TLN1 EP300 GLIPR1 PIGM CDC25B NF2 SMAD2 ESR1 SPOP JAK3 MITF CSTF1 DHDDS EPHA3 SLC35A1 GSTA1 FHL2 MSH5 CDH1 HSD17B3 USF2 UVRAG PTCH1 ELK1 NCOR2 IL6ST DPM3 TERF1 RPA1 PGAP3 CHST6 POLL CSNK2B SHC4 AKR1C3 DPAGT1 ID1 XRCC2 ERCC8 RNF4 CIB1 SMO SLC35A3 RAD51 MAP9 NKX3-1 TRIP11 BAG1 PNRC2 CCND3 ZAP70 ABL1 GTF2H5 MPL DIABLO NSMAF ETV4 MSMP RAD1 HSD17B1 TINF2 IDE GNAI3 FANCF RELA USP1 PLAU RAB35 THSD7B ALG14 CUL4B SVIL MED12 STX1A MAP2K4 TOP2B TRIP4 NIPA2 ERCC5 CCNH TNFRSF11B TGIF1 PRKDC FGFR1 NR0B1 DUT FOLH1 IDH1 CCNE1 HSD17B10 PIGL CDK1 GTF2H4 NCOA2 NFKB1 VCP POMT1 GSTP1 PIAS4 PDGFRA KLK2 TMF1 HSD3B2 POMGNT2 RNF14 DOLK PSMC3IP PIK3R4 BCL2L1 FGFR2 MMP2 SP1 CAMK2G ASF1A PSCA STT3A GRIP1 MDM4 STEAP1 CDK2 OGG1 PIGN RFT1 PDPN GMPPB UPF1 POU5F1 RNF8 MLH3 STK11 FASN ATF2 RECQL4 MAN1B1 DDOST FANCE BLM POMT2 CRKL GSTA2 SYK EME2 POLR2B GTF2H3 FOXO1 AKT1 CAV1 NCOA3 CHST14 B3GLCT ALG12 RPSA SESN1 RET POLE BRCA1 ALPL BARD1 HUS1 MLH1 ALOX15B PGM1 XPR1 NEIL1 MSMB UBE2N TLE5 RFC1 ERCC4 CDKN1B CHST8 TRPC6 NFYA TSG101 UGT2B11 GDF15 GFPT1 RAD52 SLC25A4 NAE1 ERCC6 UGT2B15 PIAS1 ARAF RHEB E2F1 GSK3B SMARCB1 ALG1 AHR CYP1B1 IDH2 DSE CCND1 SRY KIF1A PARP3 PAPSS2 ABI1 FGF2 ATRIP HSP90AA1 RBBP4 SULT2A1 CD44 RPA2 PGAP2 PARP1 POLQ XPC PIGV HSD3B1 RNASEL GADD45G TOPORS FBXW7 RAF1 PROM1 ATR TRPM8 COMT BAX BAP1 CASP8 PA2G4 EGR1 PIK3R1 NGLY1 RBL2 RNF34 CDS1 CLSPN RAD54B HOXB13 POLR2H MDM2 NOTCH2 MCL1 ALG3 GNRH1 SLC45A3 POLR2C ACACA B4GALNT1 ATP1A1 NPM1 RBBP8 RINT1 PRMT1 CAPZA1 UCP2 UBE2B CRY1 POLG COG1 C1GALT1C1 MBD4 MSH3 GEN1 YY1 BABAM2 RAD51C PDZD2 KDR STEAP2 LIG1 BRCC3 RAD17 TMEM165 SHPRH CD82 GSTT1 NMI VAV1 IGFBP2 CHEK2 ALG13 MUS81 TDG NOTCH1 EZH2 MYD88 DPM2 CASP9 HNRNPL CDK9 BRCA2 SLC26A2 HSD17B4 MTOR AMACR AKT2 RFC5 GNA11 BRAF BRIP1 NR0B2 SLC43A1 HMGB2 SRD5A3 KRAS ATM TCEA2 CASP3 HDAC1 NISCH SHBG VDR SCN11A BRD2 FANCD2 SUMO1 SRC TMEFF2 NEIL3 ERCC3 TERT APEX2 CSAD APPBP2 ELAVL1 B4GALT7 PCDH11Y POLK RPA3 HMGB1 ATP6V0A2 PARP2 HDAC2 COG7 XPA MMS19 BIRC5 TSC1 MAD2L1 DAB2 MAP2K1 TUSC3 DCAF6 MPI GTF2F1 STS AR CDKN1A COG8 UBE2V1 UBE2V2 RAC3 PTEN PIAS2 RAN RAD21 G3BP1 KAT7 H2AX CTBP1 CCNB1 GTF2F2 TRIM24 CD6 GTF2H1 ETV1 FLNA POLI XAB2 ZMIZ1 SMC1A HDAC9 HIPK3 KPNA6 RARA EWSR1 UBE2D2 RPA4 ROS1 FLT3 PIGA POFUT1 TUBG1 RCHY1 MBD5 CHTF8 MAP2K2 POLR2J N4BP2 SMAD4 TSC22D3 PIGT ETV5 EHBP1 MRE11 KMT2A KLK3 ATP23 ESR2 STAT5A APOL2 WDR33 MPG POLD2 RAD51AP1 E2F4 SOCS7 CAMK2B ERBB2 PPP1CA RFC3 PER1 MYLK KDM1A H3-3B PIGO ACP3 MAGT1 NTRK3 PIGW RAD54L2 NSD1 SART3 FAAP20 LTA4H AGA KLK4 RAD50 LARGE1 STAT3 BRAP STAT1 MUTYH RECQL5 SLC35A2 AKR1C1 TIPARP UGT2B10 CASP1 ST3GAL3 FANCM UBB COL5A1 SMARCA2 POLH PTGS2 GRPR PAK6 ALG2 UGT2B4 LIG4 ERBB3 PSAT1 POLR2K SSBP1 STT3B POLB TP53 HSD17B12 NKX2-1 SRD5A2 ZNF595 CALM1 CETN2 POLE2 AKR1C4 CSNK2A1 GNPTAB MNAT1 BRD3 UBE3A MAP3K3 VEGFA RRM2B CHST3 FANCA EEF1E1 RASGRP2 MEN1 IARS1 COG5 CLK2 RNF168 MYH14 ALG11 BRD4 GFI1B MSR1 MAPK1 B3GALNT2 POU2F1 ERCC1 CYP3A43 PRPF19 UXT EXT2 PXN TOPBP1 EPHB4 MGAT2 JAK1 CETN3 XRCC1 TGFB1 PMM2 PSAP GAPDH GSTA3 DMC1 PDGFRB ANKRD11 WRN STUB1 OR51E2 MMP9 HNF1B MELK FKTN CTNNB1 FGFR3 SPO11 CASP7 MYBBP1A ALKBH3 FLCN POLA2 ASXL1 NBN DAB2IP PALB2 KPNA2 TET2 IGFBP3 SMARCA4 NR2C2 OR5L1 POLR2I SULT1E1 RBAK PRAC1 CDKN2B SEC63 CDH2 SMUG1 ETV6 PRKCSH BCL2 POLR2D RAD9A KLK15 ANO7 TSC2 CRPPA DAXX ENDOV JAK2 MSH6 ST3GAL5 ALPG MAPK3 NFKBIA FKRP XYLT1 NF1 UGT2B17 MOGS XRCC6 WT1 NRAS CDK4 CYP17A1 GAB1 NEIL2 JMJD1C ABRAXAS1 JUND DHX9 ZNF350 XRCC4 COG4 KAT2B MAEA COX5B POLD1 DNMT3A POLM SSR4 CYP3A4 RPAIN PTHLH FOXA1 CRISP3 PMS2 FLT4 IL6 NR3C2 RAD23A MED21 GALNT3 FANCC DPM1 SST AKR1C2 MED1 MED14 POLN POMK TREX1 PCNA PRKCB POLR2F POGLUT1 DCLRE1B CDK12 CDC25A XRCC5 GRP MAP2K6 KLF6 CHGA FANCI FANCL EGFR JUNB RIPK2 POMGNT1 FGF8 NRIP1 CCNA2 MYC TREX2 APTX CDC37 RAD18 HRAS CEBPA SMAD1 EXT1 NR5A1 GNAS ALK MPDU1 RFC4 RXYLT1 NONO UGT2B7 ALPP PIAS3 ATXN3 POLG2 TUBA4A MSH2 GSTA4 PTK7 CDK6 MDC1 EFCAB6 RB1 CDKN2A SLX1B ALKBH1 TCF4 MYO6 FANCB UBE2I PEBP1 AKT3 TDP1 GMPPA DDB1 ZFHX3 CSNK1G2 WIPI1 EOGT AIFM1 TUBB CCND2 BGLAP GSTM1 SLC37A4 GSN GNAQ RBBP7 ERG DCLRE1C NELFB POLR2A DAP3 UBE2D3 ATF1 HSD17B7 AURKA EDNRA UGT2B28 IFI16 COG6 CBLB RAD51D MGMT ANXA5 CHEK1 APLF ERRFI1 NABP2 LMO4 TMPRSS2 G6PC3 RIF1 XRCC3 SPDEF TOP2A VHL NUFIP1 LIG3 EHMT1 NR2C1 RRM1 PIK3CA CYP1A1 BCR ELAC2 DDC RUNX1 DDR2 HSD17B2 NCOA1 ZNF135 LFNG ERBB4 TDP2 RUVBL2 ALG8 SLC35C1 XPO1 MCM7 HNRNPH3 CREBBP POLA1 CCNA1 APC SULT1A1 CORIN RANBP9 POLD3 NCOR1 TP53BP1 IGF1R NEK11 ATRX ELK4 GGN CYP11A1 GAK NCOA4 NTHL1 CDK7 MXI1 PNRC1 RAD23B RACK1 PMS1 H3-3A KAT5 KIT DCLRE1A IGF1 HPN NR3C1 MAP3K1 UBE2A FGF5 B4GALT1 GTF2H2 RECQL SRD5A1

Column: oncotarget-06-39614-s002.xls-Nicolas_et_al_Supp_Table_1-Official_symbol
Caption: assessing case-only patients, we developed a comprehensive, hypothesis-based candidate gene list for particular scrutiny (**Supp. Table S1**)
Genes (822): PIK3R4 POLR2D TRIP11 HOXB13 ABL1 GAK AGA PIGT BRCA1 NMI RAD51AP1 CEBPG EXT1 JAK3 IGF1 CD82 CDKN2A RAD18 PIGM ALPL MYD88 ETV6 UBE2N GTF2H4 NRIP1 NSD1 CASP3 ANKRD11 RAN DCAF6 MAPK1 GSTP1 BRCC3 CETN3 UBE2D3 AKR1C3 ALG11 WDR33 MUS81 PCDH11Y FGF8 BAP1 ALG1 NHEJ1 NABP2 ALKBH3 GNPTAB PNRC2 EWSR1 NR3C1 POLR2C TGFB1 NCOA1 PAK6 DAP3 SPO11 RBBP8 MPG DDC FANCM CYP17A1 ATRX NCOA2 GALNT3 PTGS2 CLSPN CCND2 SHPRH B4GALNT1 PIM1 POLE MYC SETMAR PRMT1 NUTM1 LIG4 CCNA1 BRD3 SEC23B NELFB ZNF595 SLC25A4 IDE RNF34 POLR2B REV1 NUDT1 CEBPA PPP1CA CHTF8 B4GALT7 MAP2K6 FGFR2 COG1 SYNE3 FAN1 CSAD FLT4 TMEM165 NR5A1 DHX9 TMEFF2 ZFHX3 GAB1 JAK1 ELAC2 PCNA CCNA2 POLR2K PARP1 CCNB1 RFC3 STS POLR2F CTBP1 SESN1 MSMB NBN PGAP3 TOPBP1 POLD2 HRAS FANCF ALG6 EXO1 MGAT2 NEIL2 CCND3 MPI RUNX1 CHST6 HIPK3 MSH3 TLE5 SMUG1 UGT2B4 CAMK2G SRY VCP GSK3B HSD17B3 HDAC9 TSC22D3 RAF1 BRAF CRKL MAD2L1 NFKBIA SPOP ATP6V0A2 POLA2 ID1 HDAC1 APEX1 MELK KLF6 SYK PIAS4 POLR2I CSNK2A1 GRPR GSTT1 ZMIZ1 HMGB1 HNRNPL MEN1 GDF15 NKX2-1 PTK7 FHL2 DOLK EPHB2 PEBP1 SSBP1 COL5A1 HSD17B2 GNA11 NR2C2 MLH1 CYP3A4 SLX1A MRE11 HELQ ARAF CORIN PRAC1 ELAVL1 DHDDS CCNE1 PTHLH NOTCH2 HPN OR51E2 EGR1 CD6 KLK3 SMARCA4 FANCE RAB35 POLH JUNB MED12 FLNA UGT2B17 PMS2 RRM1 PIAS3 UBE2D2 HSP90AA1 DDB1 POMGNT1 KIT FOLH1 ERBB2 IDH1 UCP2 RNF14 MED14 STUB1 GFPT1 KDM1A SHBG FASN NSMAF GNAI3 RPA2 RAC3 DCLRE1C CIB1 GADD45G NTRK3 PIGA XRCC1 H2AX CHST8 HNRNPH3 UVSSA TDG KPNA6 PIK3CA MLH3 ENDOV NR0B2 PSMC3IP RPAIN RASGRP2 SMC1A SRD5A1 PRKDC DPM3 UBE2I RECQL5 UGT2B28 KMT2D MAEA PMM2 STAT5A TUBB MTOR SULT1A1 PRPF19 TDP1 GTF2H3 FKTN RNASEL SRD5A2 XPA DDB2 ERRFI1 CASP8 PIAS2 SST ALOX15B ST3GAL5 TOP2B CDKN1A DIABLO FGFR3 TP53BP1 MCM7 GNAQ RAD21 TERF1 C1GALT1C1 APLF AKT3 CDK12 BRAP GMPPB CSNK2B UBE2V2 RPA4 PARP2 REV3L SP1 PIK3R1 EXT2 PSAT1 CRY1 STT3B MAPK3 IDH2 STT3A UBE2B DDR2 BAX APC PER1 EDNRA SHC4 EME2 FANCC TCF4 TRPM8 ALG12 HIF1A ATM SLC35A3 POLG2 CHEK1 NF2 GAPDH WT1 RAD50 GSTA2 MMS19 RFC4 POFUT1 MPLKIP ATXN3 RPSA NRAS COG6 CDH3 HSD17B7 KLK2 CCND1 AR NISCH POMGNT2 THSD7B KDR WIPI1 AURKA CHGA MET AKR1C4 TERT CRISP3 APPBP2 CDK1 UGT2B10 MITF CDC37 FGF5 UNG SMAD1 STX1A NGLY1 BCL2L1 ACP3 XRCC3 CETN2 OGG1 VDR SRC ZNF350 POLR2J PDZD2 SMAD3 DMC1 MSH5 EGFR POLD3 AHR UBE2V1 ASXL1 ERCC4 RUVBL2 HSD17B10 STAT3 ATP23 MOGS NR3C2 KAT5 KAT7 SLC35A2 APOL2 POMK CBLB IL6ST RBBP4 EHMT1 XRCC4 GGN PIGO CREBBP FKRP H3-3A ERBB3 RBL2 ASF1A NOTCH1 ATF1 CRPPA JMJD1C SLC35D1 RAD51D OR5L1 AMACR DAB2 MSH4 TGIF1 RAD51C POU2F1 MYH14 CDK2 SCN11A PNKP E2F1 PLAU MMP2 CDK4 MUTYH MAD2L2 ETV1 JUND COG5 AKR1C2 ERG PTEN FEN1 RB1 TGFB1I1 FLT3 DCLRE1A MXI1 DAXX HSD17B4 SEC23A SLC37A4 POLD1 LARGE1 DAB2IP CTDSP2 GNAS MED1 ATF2 CDH1 PIGV MBD5 GTF2H2 RPA1 TRPC6 FANCB ERCC6 FANCA RBAK ALPP POMT2 KLK4 RAD17 RANBP9 NEIL1 CAPZA1 ZAP70 ELK4 XAB2 WRN MSH2 PNRC1 KIF1A HSD17B12 FBXW7 ALPG RAD1 DSE SULT1E1 DPM2 FANCL CD44 POU5F1 POLK MYBBP1A POLQ SMARCA2 DPM1 CDK6 VHL YY1 RAD9A RARA POLN KMT2B NR2C1 TIPARP ATRIP XRCC5 UPF1 UBE3A PALB2 NF1 PGM1 SMAD2 BIRC5 MMP9 MDM4 CLK2 AKT1 KAT2B NFYA SLC45A3 RAD51 CASP1 BARD1 CYP1A1 IARS1 TP53 TSC2 SART3 RIF1 GTF2H5 MAP2K2 VEGFA HSD3B1 CSTF1 SUMO1 SLX1B MCL1 PRKCSH B3GALNT2 SOCS7 FGFR1 TCEA2 GSTA3 MSR1 NEIL3 ERCC1 TRIP4 PSCA CYP19A1 MDC1 VAV1 GSTA1 NTHL1 BGLAP MAN1B1 HUS1 XPO1 DUT BABAM2 AKT2 EOGT FANCI TREX1 ALKBH2 FOXA1 MNAT1 H3-3B CDC25B BCL2 RNF8 NIPA2 MAP3K1 SRD5A3 UBB RECQL ERCC8 COG8 RDM1 ETV4 TREX2 RNF168 ALG2 B3GAT3 UGT2B15 FOXO1 GLIPR1 TET2 ALG8 POGLUT1 CAMK2B IL6 DPAGT1 KLK15 GEN1 BLM KMT2A SVIL E2F4 RAD23A BRD2 NONO PIGW EP300 TSG101 NCOR2 RHEB XPR1 SULT2A1 ALG14 BRCA2 LIG1 ALG9 BAG1 IGF1R POLA1 RAD54L2 TMPRSS2 GRP NR0B1 GNRH1 CDC25A ABI1 CHAF1A EHBP1 MGMT XRCC6 CYP11A1 EPHB4 STAT1 SLC43A1 B3GLCT FGF2 USF2 PRKCB TUSC3 TUBA4A POLL EME1 CTNNB1 ETV5 CDK9 GMPPA B4GALT1 SSR4 POMT1 CYP1B1 GSN RUNX2 COG4 UVRAG SLC35A1 CAV1 UGT2B11 PDGFRA CASP7 ESR2 EPHA3 CCNH NCOA3 CASP9 MAP2K4 GTF2F1 PXN LIG3 GTF2H1 USP1 PGAP2 LTA4H STK11 SMARCB1 RET ANO7 POLG TSC1 XYLT1 ELK1 PMS1 ERBB4 ERCC5 CYP3A43 RINT1 MAP9 TNFRSF11B IFI16 GSTM1 SPRTN NKX3-1 RACK1 NCOR1 DCLRE1B ESR1 SMAD4 ERCC3 POLB GSTA4 TMF1 STEAP2 SMO UBE2L3 RXYLT1 IGFBP3 EZH2 G3BP1 SEC63 LFNG ABRAXAS1 PSAP RRM2B ALK UXT PIAS1 POLM PDPN RAD52 PARP3 KPNA2 SPDEF MPDU1 TOPORS KRAS MYLK TUBG1 BRD4 RIPK2 TINF2 JUN GTF2F2 NFKB1 RAD23B PA2G4 RFC1 LMO4 XPC CDH2 GFI1B POLR2H PDGFRB TRIM24 ALKBH1 RBBP7 CHST14 UBE2A EEF1E1 UGT2B7 DDOST CSNK1G2 BCR PIGL RPA3 AKR1C1 DNMT3A COMT MPL CDKN1B PTCH1 HLTF EFCAB6 CALR PROM1 ACACA MED21 CALM1 MSMP N4BP2 RECQL4 SLX4 APTX POLE2 TDP2 RAD54B BRIP1 G6PC3 HNF1B ATP1A1 ANXA5 RELA JAK2 FANCG COX5B CDKN2B NEK11 RNF4 MSH6 FANCD2 XRCC2 RAD51B RFC5 MAGT1 RAD54L MAP3K3 NCOA4 CUL4B NAE1 PAPSS2 NPM1 ATR MYO6 SLC35C1 CDK7 FLCN ST3GAL3 POLI HSD17B1 ALG3 RCHY1 COG7 ZNF135 IGFBP2 MAP2K1 POLR2A MBD4 HSD3B2 HDAC2 AIFM1 RFT1 ROS1 CHST3 PIGN HMGB2 CHEK2 SLC26A2 STEAP1 TLN1 MDM2 ALG13 APEX2 GRIP1 NUFIP1 TOP2A ERCC2

Column: oncotarget-06-39614-s002.xls-Sheet3-Entered
Caption: assessing case-only patients, we developed a comprehensive, hypothesis-based candidate gene list for particular scrutiny (**Supp. Table S1**)
Genes (50): RAD51D GSTA1 CRISP3 NEIL3 MGAT2 SVIL SCN11A AKR1C1 ATP6V0A2 BGLAP B3GAT3 NOTCH2 UBE2V2 TGIF1 DOLK TLN1 HSD3B1 BRCA1 NCOR2 RAD54L2 PALB2 PAPSS2 ELAC2 CTBP1 ALG6 KDR APTX FANCA SULT1E1 ASXL1 NRIP1 PIAS3 ACACA IDE FBXW7 RNASEL TP53BP1 HDAC9 MYH14 ALG13 MBD5 FANCL BLM MSH3 FLT3 SP1 EFCAB6 GGN TSC1 CYP1B1

Column: oncotarget-06-39614-s004.xls-Nicolas_et_al_Supp_Table_3-Unnamed_1
Caption: early truncation of protein and short in-frame insertions or deletions (indels) (Supp Tables S2, **S3**)
Genes (11): DOLK HSD3B1 GGN TERF1 TP53BP1 SOCS7 ALG13 FBXW7 ALPP CHGA DDB2

Column: oncotarget-06-39614-s003.xls-Nicolas_et_al_Supp_Table_2-Unnamed_2
Caption: to result in early truncation of protein and short in-frame insertions or deletions (indels) (**Supp Tables S2**)
Genes (82): DAB2IP NOTCH1 DCLRE1C MBD5 SP1 SVIL MSH3 STS BRCA1 CTBP1 TLN1 ZNF350 POMT2 NRIP1 HDAC9 NEIL3 SHPRH ALG6 FLT3 TSC1 ERCC6 RAD51D APTX PALB2 STUB1 MLH3 RAF1 MGAT2 DDR2 CRISP3 TGIF1 PIAS3 UGT2B11 GGN UBE2V2 NOTCH2 SULT1E1 MYH14 ASXL1 MAP9 ALG12 PSAT1 UBE2L3 KDR CYP1B1 RFT1 GSTA1 ELAC2 RAD54L2 PAPSS2 FANCD2 MSH4 GLIPR1 CDH3 EVI2A SLX4 B3GAT3 ATP6V0A2 FASN IDE AKR1C1 SETMAR NCOA2 BLM BGLAP NCOR2 THSD7B DAB2 MCL1 CSAD POLE ACACA FANCA PGAP2 CHAF1A COG6 SLC25A4 FHL2 TRPM8 RNASEL RET SCN11A
